Paper: PMC13600926
Source: Rummagene, which extracts columns of genes from supplementary tables. Genes are given as human symbols even where the study used another organism, and not in the table's order.

Column: 41388_2026_3956_MOESM9_ESM.xlsx-2º_Disease_3_pathways-Genes
Genes (17): MAGI3, INPP5K, SLC4A4, UTP25, MBOAT1, ATP7A, CPT1C, CEMIP2, GTF3C5, ING4, ATP2B4, ACVR2A, NSG2, AKT1, CHSY1, IL17RC, PCCB
